Paper: PMC9372058
Gene lists read by software from the paper's tables and supplementary files (Rummagene). Names were converted to human gene symbols, whatever the organism studied; row order is not kept.

Column: 42003_2022_Article_3738.nxml--Related_gene
Caption: The last evaluation step was to recover known GWAS hits for COPD**2**  Recovery of GWAS-identified variants, following application of our protocol to each of 3 GWAS and their meta-analysis, compared to published risk loci for COPD with combined data from COPDGene, ECLIPSE, NETT/NAS, and GenKOLS (Norway)24DirectionCHRNA3FAM13ACYP2A6TGFB2HHIPRIN3MMP3/12
Genes (6): FAM13A, HHIP, CYP2A6, RIN3, TGFB2, CHRNA3
